Paper: PMC3264580
Gene lists read by software from the paper's tables and supplementary files (Rummagene). Names were converted to human gene symbols, whatever the organism studied; row order is not kept.

Column: pone.0030219.s004.doc-0-Gene_Symbol
Caption: binding proteins, and proteolytic enzymes, (selected proteins, see Figure 6B; for complete list, see **Table S2**)  Proteomics analysis of “feet” from palladin-activated fibroblasts. Shown are the results of proteomics analysis of pseudopodia. The IPI protein identifier, gene symbol, description and ratios for fibroblasts transfected with wildtype (WT) or Family X mutant (FX) palladin relative to empty vector (EV). The total spectral counts reflect the number of peptides identified. Samples with no ratio shown but one spectral count reflect that the protein was present in the sample but could not be quantified. If no spectral counts were shown, the protein was absent or undetectable.(DOC)  Click here for additional data file
Genes (234): A2M, ACADVL, ACLY, ACO1, ACO2, ACTBL2, ACTN1, ACTN4, ADAM22, AFP, AHCY, AHNAK, AKR1B1, ALB, ALDH18A1, ALDOA, ANPEP, ANXA1, ANXA2, ANXA4, ANXA5, ANXA6, APEX1, APOA1, ARF4, ARHGDIA, ASPH, ATIC, ATP1A1, ATP5F1A, ATP5F1B, BASP1, C1QBP, CALD1, CALR, CAND1, CANX, CAP1, CAV1, CAVIN1, CAVIN3, CBR1, CCT2, CCT3, CCT5, CCT6A, CCT8, CD81, CDC37, CDC42, CFL1, CFL2, CKAP4, CLIC1, CLTC, CNN2, COL6A1, COL6A3, COX7A2, CTSD, CTTN, DDX3X, DPYSL2, DYNC1H1, ECHDC1, EEF1D, EEF2, EIF4G1, ENO1, EPRS1, ERP29, ETFA, EZR, FASN, FLNA, FLNC, FN1, GANAB, GAPDH, GDI2, GFPT1, GLRX, GPI, GSN, GSTP1, HADHA, HDLBP, HNRNPF, HNRNPK, HNRNPM, HNRNPU, HSD17B10, HSP90AA1, HSP90AB1, HSP90B1, HSPA5, HSPA8, HSPA9, HSPD1, HYOU1, IARS1, IDH1, IFIT3, IMPDH2, IQGAP1, ISG15, ITGA2, ITGB1, KRT1, KRT2, KRT3, LAP3, LDHA, LDHB, LGALS1, LMNA, LONP1, LRPPRC, MAP4, MARCKS, MDH2, MTHFD1, MVP, MYH9, MYL9, MYO1C, MYOF, NACA, NARS1, NES, NME1, NUCLEOLIN, NUDC, P4HB, PARK7, PCNA, PDCD6IP, PDIA3, PDIA4, PDIA6, PDLIM7, PEBP1, PFN1, PGAM1, PGK1, PHGDH, PKM, PLEC, PLIN3, PLOD1, PLS3, PPIA, PPIB, PPP2R1A, PRDX1, PRDX5, PRKCSH, PSMA1, PSMA7, PSMC3, PSMD2, PSME1, RAB2A, RAB5C, RAB7A, RACK1, RARS1, RHOA, RPL11, RPL15, RPL17, RPL18, RPL6, RPL7A, RPLP0, RPLP1, RPLP2, RPN2, RPS13, RPS17, RPS25, RPS3, RPS4X, RPS8, RRBP1, RTN4, S100A6, SCIN, SEPTIN11, SERBP1, SERPINB2, SERPINH1, SH3BGRL, SHMT2, SLC1A5, SLC25A5, SND1, SOD1, SQOR, STIP1, SYNCRIP, TAGLN2, TALDO1, TKT, TLN1, TPD52L2, TPM3, TPM4, TRAP1, TUBA1C, TUBB, TUBB4B, TUBB6, TUFM, TXN, UBA1, UGDH, USO1, VARS1, VAT1, VCL, VCP, VIM, WARS1, WDR1, YARS1, YBX1, YBX3, YWHAB, YWHAE, YWHAG, YWHAH, YWHAQ, YWHAZ
